Gene lists read by software from the paper's tables and supplementary files (Rummagene). Names were converted to human gene symbols, whatever the organism studied; row order is not kept.

Genes (8): CALCR TNFRSF11A CTSK HMOX1 NQO1 TRAP GAPDH GSR
Column: 13659_2023_405_MOESM2_ESM.docx-0-Traget_gene
Caption: After stimulation with 50 ng/ml RANKL for 3 days in **2**  Additional file 2: Table S1. Primers used for RT-PCR

Paper: PMC10632357
